Paper: PMC11956544
Gene lists read by software from the paper's tables and supplementary files (Rummagene). Names were converted to human gene symbols, whatever the organism studied; row order is not kept.

Column: NIHMS2066691-supplement-1.docx-0-Protein_target
Genes (5): CNP CXCL13 CXCL9 IL6 TNF
